Paper: PMC12592371
Source: Rummagene, which extracts columns of genes from supplementary tables. Genes are given as human symbols even where the study used another organism, and not in the table's order.

Column: imag-3-987.nxml-Table_2-GENE
Genes (10): AMZ1 ANK3 CALCRL CORO6 GNA12 NT5DC2 SPCS1 STAB1 UQCC5 WNK2
